Paper: PMC10796502
Gene lists read by software from the paper's tables and supplementary files (Rummagene). Names were converted to human gene symbols, whatever the organism studied; row order is not kept.

Column: fimmu-14-1337316.nxml-Table_3-Soluble_mediator
Genes (26): CCL1, CCL2, CCL3, CCL4, CX3CL1, CXCL1, CXCL10, CXCL11, CXCL12, CXCL8, IFNL1, IL13, IL15, IL17A, IL18, IL2, IL22, IL27, IL3, IL4, IL5, IL6, IL7, IL9, TNFSF10, VEGFA

Column: DataSheet_1.pdf-1-IL-1β
Genes (15): CCL2, CCL3, CXCL10, CXCL11, CXCL8, IFNL1, IL2, IL22, IL27, IL3, IL4, IL5, IL6, IL7, IL9
